Source: Rummagene, which extracts columns of genes from supplementary tables. Genes are given as human symbols even where the study used another organism, and not in the table's order.

Genes (27): HSPE1, MRPS15, TOMM40, TFAM, PMPCB, DLAT, DNAJA3, MT-CO1, SOD2, MRPS26, MRPS35, MT-CO2, SSBP1, TIMM44, CPS1, AFG3L2, MRPL30, MRPL16, PDHB, PMPCA, MRPL4, SDHB, MDH2, SDHA, HADHA, PRORP, TRAP1
Column: 42003_2021_2498_MOESM6_ESM.xlsx-Fig_1-Unnamed_1; 42003_2021_2498_MOESM6_ESM.xlsx-Fig_1-Unnamed_7; 42003_2021_2498_MOESM6_ESM.xlsx-Fig_1-Unnamed_12
Caption: are available from the corresponding author (YM) upon reasonable request. Source data (Supplementary Data **4**)  Supplementary Data 4

Paper: PMC8368198
